Source: Rummagene, which extracts columns of genes from supplementary tables. Genes are given as human symbols even where the study used another organism, and not in the table's order.

Genes (487): MAU2, PGGHG, MANSC1, CLCA2, DEFA4, NUTM2D, BCDIN3D, SLC39A11, B4GALT2, CIITA, RNLS, SLFN12, ITIH4, ACER1, ACTN1, AK3, MSH3, IL17D, NTF3, LRRC3C, HIP1, MOG, DYNC2H1, BCL2A1, NCAN, SEPTIN9, MFSD2A, IER3, PPP2R5C, GALNT17, PROSER1, ZNF14, HDAC4, MISFA, KLC1, EVL, LARS2, SCAPER, PLEKHA1, HSPA6, NPY, GABBR1, IGSF11, FGF12, MPZ, BATF3, C1orf167, IL12RB1, SPRTN, SOX8, NPHP3, WHRN, SEMA3G, MMP15, OR52R1, KLK11, COL3A1, TUBB, EMC1, CHI3L2, CNTNAP2, CADPS, MRPS18A, SLC6A11, MAD2L1BP, CFAP276, ATP8B4, CKAP4, BRAP, ELMO1, GLI3, ADAMTSL1, CLCA1, CD7, AFF3, FAM120A, SCCPDH, COPE, ADCY7, SVEP1, PHLDB2, ARHGAP18, KRT3, MTCL3, GRM7, NKAIN2, SCOC, CHIA, ZNF407, HAPLN4, CLCN6, NCOA5, PRKD1, PTGFRN, NUBPL, ARHGEF28, ARHGAP42, RPP21, ZNF804A, PTGIS, TMEM270, NIPAL3, EML5, TCTN3, XPO4, FBN3, HLA-A, NT5DC2, FGFBP2, HLA-G, CTU1, GNAI1, ARRDC2, FOXG1, NFAM1, RALBP1, CNGB1, STAT4, ANKRD34C, FAM117B, MYCL, OR2H2, EVI5, KRT76, H2AC19, SOS1, ODAD3, KALRN, BAG5, ATXN2, TEX19, IFITM1, CERS1, NEK7, ICA1L, ATP5MGL, ESRRG, MED24, POU2F1, ISL2, RGS8, KRAS, BAZ2B, PCP4L1, TENT5A, EPOR, FSTL5, C6orf58, SLC17A4, PPP4R1, EGLN1, SAP18, NMT2, SPATA45, ADCY1, HFE, PLAUR, SECTM1, SPDYE5, H2BC26, RUBCN, ORM1, JUP, DNAAF3, ABL1, SIGLEC5, SOX11, TENT4B, USP20, TNFRSF17, DYM, EEF1AKMT1, SLC71A2, SLC35F2, AIF1, NGLY1, ARHGEF33, TMEM200C, EVC, SNX29, HPF1, FICD, KLK12, PLD5, PPP1R12C, ISCU, DPF1, B3GNT3, QRFP, TRIT1, TMED3, GPR33, ZBTB34, KLF12, FCGR2C, CLDND2, CDH3, CCL25, PDGFD, FLOT1, COL22A1, AMACR, LRRK1, DUSP1, DYRK1A, UQCRFS1, SSBP2, H2BC18, ATP13A1, NPC1, NRXN3, RFTN1, CHURC1-FNTB, FAM114A2, PAX6, BAG6, PABPC4, ITPR1, CEP170, DDX49, DNAH3, SOX5, ARMS2, NIPSNAP2, MPLKIP, ENTPD1, DEGS2, SELENOT, TBX19, PTPRB, METTL27, DYNC1H1, GSDMB, UQCC5, ABHD16B, CDC37L1, DAPK1, SSPN, BMPR2, CD40, UPK1B, ERH, BTNL2, ATP6V1G3, JDP2, ETFA, MICA, SPMIP8, MEAK7, SH3RF3, FAIM2, HS6ST1, KLHL36, BACH2, DYNAP, ZNF385B, KPNA3, BATF, RRP7A, LST1, LAMA2, TRAM2, FCGR3A, IRF8, TSBP1, B4GALT4, NEURL1, IL2RA, EFHC1, SLC9D1, GLB1L2, SHISAL1, H2AC18, SIGLEC14, UEVLD, RNF150, GM2A, C1orf159, UBR4, FCGR2A, GFI1, GPR141, CLVS1, RPAP2, CHD3, LAPTM5, NSL1, H2AC25, CCDC159, CNTROB, CDC16, ADAMTS17, PHF2, OR51F2, LBH, TAGLN3, SORBS1, PACSIN2, ARAP2, MAML2, A1BG, HAP1, EIF2A, AKNA, GLI2, ALDH1L2, DCUN1D2, SLFN13, C1QTNF3, NOPCHAP1, HLA-C, HLA-DRA, MAST3, GTF2H4, LINGO2, TOP1, SMC1B, HLA-DOB, ATE1, STOML3, CCT6A, KCNN4, TEX55, SELL, C18orf32, TXNDC8, SLC39A9, MYCBP, SEC14L1, ELAPOR1, SCLT1, FCGR1A, CUBN, INSL3, PFKFB3, SCFD2, C4orf33, BMP8A, MUSTN1, ETFB, IL36R, CCDC24, SDR16C5, GLT1D1, GALNT16, CD247, ATP6V0B, CDK5RAP2, CRISPLD1, IRGC, RGS7, SPON1, RBM17, DKK2, SELP, TIAM2, TATDN3, SKAP2, ALKBH7, PRKN, ITGA1, CCNJ, RNASE3, A4GALT, FIBCD1, SDCCAG8, GTPBP2, FRMD4A, LRRTM4, ZC3H14, LMF1, SUGCT, REL, NSMCE4A, DNAJC5, GALNT18, EEFSEC, ACSS3, DDR1, TENM4, PDLIM1, CCR2, SH3PXD2A, PHKG1, KRT4, CX3CR1, APOB, ZFAT, ADPRHL1, PTPRG, COL4A1, RGS1, COA8, SDHC, ANKRD44, NISCH, ROBO1, CD33, MTHFR, CRMP1, GJA9, FNBP1, GAST, LYZ, GMIP, COL5A2, NR5A2, DRC11, GLB1L3, CDH20, ITPR2, TOP2B, FNTB, SATB2, CLDN4, PTPN21, AGMO, OR51F1, ZFP64, HLA-DQA1, C19orf84, DEFA6, ABHD10, ELOVL5, TRDN, CPEB2, SEL1L, SLFN12L, USP10, ERICH6, CCDC141, NCMAP, THADA, SH2B3, CP, MKLN1, CC2D2B, SAMTOR, TACR3, ZBTB43, TCERG1L, FOXO3, HFM1, FGFBP1, HLA-DQB1, MUCL3, KCNAB3, CYB5R3, LCA5, RGS16, SPTY2D1, MSRA, SESTD1, WWOX, SART3, ACBD7, SKA3, HLA-DRB1, CCDC69, CLPP, CSMD1, ERGIC1, LRP6, CDK13, PCNX2, CHN2, RMC1, HLA-DQB2, RGS13, FCHO1, IFITM2, SIPA1L3, RGS9, HLA-DQA2, H3-4, MATN1, CCRL2, COTL1, CCR5, IL1R1, GSDMA, CSF3, SLC17A1, YEATS4, FOXN3, VEGFA, SIRAL2
Column: MI-2026-3846184-s002.xlsx-ST52-Unnamed_1

Paper: PMC13067064
